Gene lists read by software from the paper's tables and supplementary files (Rummagene). Names were converted to human gene symbols, whatever the organism studied; row order is not kept.

Genes (159): ABCF1 ADAR AKAP13 AMMECR1 ANKRD12 APOL6 ARAP2 ARID4B ATM BAZ1A BAZ2A BCL2 BDP1 BLNK BOD1L1 BST2 BTN3A1 CARD16 CD2 CDK11A CHORDC1 CMPK2 CWF19L2 DDX18 DDX27 DDX60 DDX60L DFFA DTX3L EIF2AK2 ELF1 EPSTI1 ESF1 FUBP1 FYB1 GALM GBP1 GBP4 GIGYF2 GPATCH8 HELZ2 HERC5 HERC6 HLA-E HNRNPH3 HPS5 HSP90AB1 IARS1 IFI16 IFI27 IFI35 IFI44 IFI44L IFI6 IFIH1 IFIT1 IFIT2 IFIT3 IFITM3 IL2RG IRF1 IRF7 IRF9 ISG15 ISG20 ITGAL KMT2B KMT2E LAP3 LARP7 LGALS9 LRIF1 LUC7L3 LY6E MAU2 MLLT6 MX1 MX2 NF1 NKTR NLRC5 NMI NRDE2 NUB1 OAS1 OAS2 OAS3 PARP10 PARP12 PARP14 PARP9 PHF11 PILRB PLAAT2 PLSCR1 PML PPM1K PPP2R2A PPP4R2 PRPF38B PRRC2C PSMB8 RAB10 RANBP2 RBCK1 RNF213 RSAD2 RSBN1L RUBCN SAMD9 SAMD9L SART3 SECTM1 SETX SHFL SLFN5 SMARCA2 SMCHD1 SP100 SP110 SP140L SPATS2L SPEN SPN SPOUT1 SRRM1 STAT1 STAT2 STK4 SUPT16H SUZ12 SYNRG TAOK1 TAP1 TAP2 TARS1 TMC6 TNFSF10 TOP1 TRIM14 TRIM22 TRIM25 TYMP UBA7 UBE2L6 UBR2 USP15 USP8 UTRN WARS1 XAF1 XRN1 ZC3H13 ZC3H15 ZC3HAV1 ZCCHC2 ZNF337 ZNFX1 ZZZ3
Column: 13073_2022_1098_MOESM2_ESM.xlsx-Table_S7-Supplementary_table_7_List_of_161_genes_correlated_with_viral_load
Caption: Besides screening and diagnosis, one of the major needs related to the SARS-CoV-**2**  Additional file 2: Supplementary tables 1-6. Extended table 1: Cost details for each solution. Extended table 2: Summary of all data produced. Extended table 3: List of the 6970 mutations found in this study, sorted by position along the Sars-CoV-2 genome. Extended table 4: List of the 194 mutations first detected in Campania, sorted by position along the Sars-CoV-2 genome. Extended table 5: List of lineages first detected in Campania. Extended table 6: World distribution of lineages first detected in Campania. Extended table 7: List of 161 genes correlated with viral load

Paper: PMC9372932
